Gene lists read by software from the paper's tables and supplementary files (Rummagene). Names were converted to human gene symbols, whatever the organism studied; row order is not kept.

Genes (10): BAIAP2, CA14, CPM, F9, FGF21, LEP, LILRA5, PRSS8, VWA1, WFIKKN2
Column: ALZ-21-e14507.nxml-TABLE_3-Unnamed_7; ALZ-21-e14507-s014.pdf-18-Unnamed_0; ALZ-21-e14507-s009.xlsx-TABLE3-Unnamed_13; ALZ-21-e14507-s013.xlsx-Datasheet_S4-PROTEINS

Genes (122): ACE2, ACP5, ACY1, ADAMTS15, ADH4, ADM, AGRN, APBB1IP, ASGR1, C2, CA5A, CALB2, CCDC80, CCL16, CCL22, CD4, CD99L2, CDH2, CDHR2, CDHR5, CES1, CES2, CLMP, CNTN3, COL4A1, COL6A3, COLEC12, CREG1, CRHBP, CRIP2, CST3, CTSD, CTSO, DPT, DPY30, DSG2, ENPP7, EPHA1, ERBB3, ESM1, EZR, F7, FABP4, FBP1, FCN2, FGFR2, FSTL3, FURIN, GFRA1, GGH, GGT1, GOLM2, GSTA1, GSTA3, GUSB, HGF, HNMT, HSD11B1, HSPG2, ICAM1, IFNLR1, IGF2R, IGFBP1, IGFBP2, IGSF3, IL13RA1, IL16, IL18R1, IL1RN, IL6, INHBC, ITGA5, KDR, KRT18, KYNU, LAMP2, LDLR, LGALS1, LGALS9, LPL, LSP1, MEGF9, MFAP5, MFGE8, MME, MVK, NOMO1, NPY, OXT, P4HB, PAG1, PAMR1, PBLD, PLA2G10, PLA2G7, PLAT, PLIN1, PLTP, PON2, PON3, PRCP, PROC, RBP5, RTN4R, SCLY, SELE, SEMA3F, SFRP1, SIGLEC7, SIT1, SKAP1, SLC39A5, SMAD5, SMOC1, SNCG, SSC4D, SSC5D, ST6GAL1, STC1, SULT2A1, TFPI, TNFRSF6B
Column: ALZ-21-e14507-s009.xlsx-NO_MEDIATION_FA-PROTEIN

Genes (9): ALDH1A1, DCXR, ERBB2, HAO1, PTS, SETMAR, SORD, SOST, THOP1
Column: ALZ-21-e14507-s009.xlsx-INCONSISTENT_MEDIATION_FA-PROTEIN

Genes (14): AMBP, BAIAP2, CA14, CPM, F9, FGF21, HAVCR1, LEP, LILRA5, PCSK9, PRSS8, RARRES2, VWA1, WFIKKN2
Column: ALZ-21-e14507-s009.xlsx-CONSISTENT_MEDIATION_FA-PROTEIN

Genes (87): ACE2, ACP5, ACY1, AGRN, ALDH1A1, AMBP, APBB1IP, CA5A, CCL16, CCL22, CD4, CD99L2, CDH2, CDHR5, CES1, CES2, CNTN3, COL4A1, CRHBP, CRIP2, CTSD, CTSO, DCXR, DPY30, DSG2, ENPP7, ERBB2, ERBB3, ESM1, EZR, F7, FBP1, FCN2, FGFR2, GGT1, GOLM2, GSTA3, HAO1, HAVCR1, ICAM1, IL13RA1, IL16, ITGA5, KDR, KRT18, KYNU, LAMP2, LDLR, LGALS1, LGALS9, LPL, LSP1, MEGF9, MFGE8, MME, MVK, P4HB, PAG1, PAMR1, PBLD, PCSK9, PLA2G10, PLA2G7, PLTP, PON3, PRCP, PROC, PTS, RARRES2, RTN4R, SCLY, SELE, SETMAR, SIGLEC7, SIT1, SKAP1, SLC39A5, SMAD5, SMOC1, SORD, SOST, ST6GAL1, STC1, SULT2A1, TFPI, THOP1, TNFRSF6B
Column: ALZ-21-e14507-s009.xlsx-NO_MEDIATION_OD-PROTEIN

Genes (89): ACE2, ACP5, ACY1, AGRN, ALDH1A1, AMBP, APBB1IP, C2, CA5A, CCL16, CCL22, CD4, CD99L2, CDH2, CDHR5, CES1, CES2, CNTN3, COL4A1, CRHBP, CRIP2, CTSD, CTSO, DCXR, DPY30, DSG2, ENPP7, ERBB2, ERBB3, ESM1, EZR, F7, FBP1, FCN2, FGFR2, GGT1, GOLM2, GSTA3, HAO1, HAVCR1, ICAM1, IL13RA1, IL16, ITGA5, KDR, KRT18, KYNU, LAMP2, LDLR, LGALS1, LGALS9, LPL, LSP1, MEGF9, MFGE8, MME, MVK, NPY, P4HB, PAG1, PAMR1, PBLD, PCSK9, PLA2G10, PLA2G7, PLTP, PON3, PRCP, PROC, PTS, RARRES2, RTN4R, SCLY, SELE, SETMAR, SIGLEC7, SIT1, SKAP1, SLC39A5, SMAD5, SMOC1, SORD, SOST, ST6GAL1, STC1, SULT2A1, TFPI, THOP1, TNFRSF6B
Column: ALZ-21-e14507-s009.xlsx-NO_INCONSISTENT_MEDIATION_COMBO-PROTEIN

Genes (56): ADAMTS15, ADH4, ADM, ANGPTL2, ASGR1, BAIAP2, CA14, CALB2, CCDC80, CDHR2, CLMP, COL6A3, COLEC12, CPM, CREG1, DPT, EPHA1, F9, FABP4, FGF21, FSTL3, FURIN, GFRA1, GGH, GSTA1, GUSB, HGF, HNMT, HSD11B1, HSPG2, IFNLR1, IGF2R, IGFBP1, IGFBP2, IGSF3, IL18R1, IL1RN, IL6, INHBC, LEP, LILRA5, MFAP5, NOMO1, OXT, PLAT, PLIN1, PON2, PRSS8, RBP5, SEMA3F, SFRP1, SNCG, SSC4D, SSC5D, VWA1, WFIKKN2
Column: ALZ-21-e14507-s009.xlsx-CONSISTENT_MEDIATION_OD-PROTEIN

Paper: PMC11864230
